Source: Rummagene, which extracts columns of genes from supplementary tables. Genes are given as human symbols even where the study used another organism, and not in the table's order.

Genes (11): CD8A, NCR2, CD4, CD244, KLRK1, NCAM1, B3GAT1, NCR3, CD14, CD19, KLRD1
Column: 41467_2024_50472_MOESM4_ESM.xlsx-Supl_Data_2-Supplemntary_Data_2_Flow_antibodies

Genes (8): CD8A, CD244, KLRK1, B3GAT1, NCR3, NCAM1, KLRD1, NCR2
Column: 41467_2024_50472_MOESM6_ESM.xls-Fig_4D_E-MFI

Paper: PMC11291632
